Gene lists read by software from the paper's tables and supplementary files (Rummagene). Names were converted to human gene symbols, whatever the organism studied; row order is not kept.

Genes (10): C22orf15 CENPA DRC9 EFNA3 FKBP11 MAD1L1 MAST4 MMP9 PCIF1 PRM2
Column: tp201345a.nxml--UCSC_REFGENE_NAME
Caption: not deviate from null distribution. The most significant probe was cg15083522 (P=1.38 × 10−6, **Table 4**)  Probes that are most significantly differentiated between discordant and concordant pairs (P<10−4)MAST4EFNA3MAD1L1FKBP11PCIF1ESPNPLOC100271715IQCGPRM2MMP9C22orf15CENPA

Paper: PMC3693404
